Paper: PMC7157824
Source: Rummagene, which extracts columns of genes from supplementary tables. Genes are given as human symbols even where the study used another organism, and not in the table's order.

Column: mBio.02937-19-st001.xlsx-Hoja1-PROTEIN
Genes (42): AAMP ATP6AP2 CD47 CHORDC1 CLPTM1 COPB2 COX5B COX6C DDX21 ECH1 EMC10 EMC7 EML4 EPHX1 FBXO2 FLOT1 GOLT1B HACD3 JAGN1 LPCAT3 MACROH2A1 MIA3 MLEC MPC2 NDUFAB1 NDUFB5 NNT PEF1 PLD3 PRMT5 PSMD6 SAFB SEC24C SEL1L SLC44A2 SNRPG STK4 STT3A STT3B TMEM65 TPP2 TPST1
